Paper: PMC12587590
Source: Rummagene, which extracts columns of genes from supplementary tables. Genes are given as human symbols even where the study used another organism, and not in the table's order.

Column: 12885_2025_Article_15072.nxml-Table_1-Gene
Genes (5): ERCC2, MGMT, TP53, XRCC1, XRCC3
